Paper: PMC6856586
Source: Rummagene, which extracts columns of genes from supplementary tables. Genes are given as human symbols even where the study used another organism, and not in the table's order.

Column: jcav10p5915.nxml--Unnamed_0
Caption: evaluated in five NPT and ten PCa samples. According to the previously described criteria, CAMK**2**  Values of 2-ΔΔCt between pT3b-PCa and NPT, and pT2a+b-PCa and pT3b-PCa for selected genespT3b-PCa Vs. NPTCD44KRT14TGFB3WNT5ACAMK2N1
Genes (5): TGFB3, CD44, CAMK2N1, KRT14, WNT5A
